Paper: PMC2731785
Source: Rummagene, which extracts columns of genes from supplementary tables. Genes are given as human symbols even where the study used another organism, and not in the table's order.

Column: 1755-8794-2-48-S10.doc-0-Gene_Symbol
Caption: the NP-nMPC transition, 30 of 38 differentially expressed integrin ligands were downregulated (Additional file **10**)  Additional file 10Changes in expression of Integrin ligands in the transition from normal prostate to localized nonmetastatic prostate cancer – NP-nMPC transition. The data provided represent changes in expression of Integrin ligands in the transition from normal prostate to localized nonmetastatic prostate cancer  Click here for file
Genes (61): CERT1, COL11A1, COL11A2, COL12A1, COL13A1, COL14A1, COL15A1, COL16A1, COL17A1, COL18A1, COL19A1, COL1A1, COL1A2, COL20A1, COL21A1, COL22A1, COL23A1, COL24A1, COL25A1, COL26A1, COL27A1, COL28A1, COL2A1, COL3A1, COL4A1, COL4A2, COL4A3, COL4A4, COL4A5, COL4A6, COL5A1, COL5A2, COL5A3, COL6A1, COL6A2, COL6A3, COL6A5, COL6A6, COL7A1, COL8A1, COL8A2, COL9A1, COL9A2, COL9A3, COLQ, FGA, FGB, FGG, FN1, LAMA1, LAMA2, LAMA3, LAMA4, LAMA5, LAMB1, LAMB2, LAMB3, LAMB4, LAMC1, LAMC2, LAMC3

Column: 1755-8794-2-48-S3.doc-0-Gene_Symbol
Caption: the 500 most significant genes in the NP-nMPC transition is shown in Additional file **3**  Additional file 3List of the top 500 genes differentially expressed between normal prostate and localized prostate tumor – NP-nMPC transition. The data provided represent the list of the top 500 genes differentially expressed between normal prostate and localized prostate tumor  Click here for file
Genes (480): ABCC4, ABHD2, ACACA, ACSF2, ACSS3, ACTA2, ACTG2, ACTN1, ADH5, ADIRF, ADRB2, AKAP12, ALCAM, ALDH1A2, ALG8, AMACR, AMOT, ANAPC5, ANG, ANGPT1, ANK3, ANKH, ANTXR1, ANTXR2, ANXA1, ANXA2, AOC3, AOPEP, AOX1, APOC1, APRT, AQP3, ARHGAP24, ARHGAP32, ARHGEF26, ARID1A, ASPN, ATP11A, ATP11B, ATP2B4, ATP6V1G1, ATP7B, ATP8A1, AURKA, B4GALT3, BDH2, BGN, BICD1, BIN1, BPHL, BTG3, CADM1, CALD1, CALM1, CAMK2D, CAMK2G, CAMKK2, CANX, CAP2, CAPZB, CASP1, CAV1, CAV2, CAVIN1, CBR4, CBX3, CCSER2, CD59, CDC14B, CDC42EP3, CDC42EP4, CDIP1, CDKN1C, CERS6, CKS2, CLDN8, CLIC4, CLIP4, CLU, CMTM4, CNN1, CNPY2, CNTN1, COL17A1, COL4A6, COL6A1, COL9A2, COPZ2, COX7A1, CPQ, CPSF6, CREM, CRISPLD2, CRTAP, CRYAB, CSRP1, CSRP2, CTSB, CYFIP2, CYP3A5, CYP4B1, DAPK1, DCAF7, DDOST, DDR2, DENND2B, DKC1, DKK3, DMKN, DNAH5, DNAJB5, DNAJC10, DNPH1, DPT, DPYSL3, DST, DUSP3, E2F5, ECHDC1, EDNRA, EEF2, EFEMP2, EFS, EGR2, EIF3B, EIF4A1, EMP3, ENAH, ENC1, EPAS1, EPB41L3, EPCAM, ERBB3, ERG, ESRP1, ETS2, ETV5, F2R, F2RL1, F5, FABP5, FADS1, FAM107A, FBXL7, FCGRT, FERMT2, FGFR1, FGFR2, FHL1, FHL2, FLNA, FLNC, FLRT3, FMO5, FOLH1, FZD7, FZD8, GABARAPL1, GABRB3, GALNT1, GALNT3, GAS1, GAS6, GASK1B, GATA3, GATM, GBP2, GCNT1, GFUS, GGCT, GJA1, GJB1, GLYATL1, GNG11, GNPNAT1, GOLM1, GPD1L, GPM6B, GPR160, GPRC5B, GPX2, GSN, GSTM2, GSTM3, GSTM4, GSTM5, GSTP1, GUCY1A1, GUSB, H4C8, HDAC1, HECTD4, HENMT1, HEXIM1, HIPK2, HLTF, HMG20B, HMGN4, HNRNPH3, HPN, HSD17B4, HSPB8, ICA1, ID1, ID4, IFITM1, IFITM2, IFITM3, IGF1, IGF2, IL6ST, IMPDH2, INSIG1, INSM1, IQGAP2, IRS1, ISCU, ITGA2, ITGA3, ITM2C, ITPR2, ITPR3, ITSN1, JAK1, JAM3, KANK1, KCNAB1, KCNH2, KCNMB1, KDM5B, KLHL8, KPNA3, KRT18, LAPTM4B, LCLAT1, LDAH, LDB3, LGALS3BP, LHFPL2, LMOD1, LOC389831, LPIN1, LPP, LRATD2, LYPLA1, MAF, MAL2, MANEAL, MANF, MAOB, MAP1B, MAP7, MAP9, MAPK6, MAPRE1, MARCKSL1, MARVELD2, MAST4, MAT2B, MBNL2, MBOAT2, MCCC2, MEIS1, MEIS2, MET, MIPEP, MME, MOGS, MON1B, MPC2, MPZL2, MRPL42, MSRB3, MT1X, MTHFD2, MXRA7, MYC, MYH11, MYL6, MYL9, MYLIP, MYLK, MYO6, MYOF, NACA, NBL1, NCAM1, NEDD4L, NET1, NID1, NLK, NME1, NME2, NNT, NOA1, NR3C1, NT5E, NUP210, OAS2, OAT, OCLN, OGT, OPTN, P2RX4, P4HB, PAICS, PALLD, PARM1, PARVA, PBX1, PCGF3, PCP4, PDE4D, PDIA3, PDIA5, PDLIM5, PDP1, PGRMC1, PIK3R1, PKIB, PLA1A, PLA2G7, PLAGL1, PLP2, PLPP3, PMP22, PNPT1, POLR2H, PPIB, PPP1R12A, PPP1R12B, PPP1R3C, PPP2CB, PPP3CA, PRDX4, PRKCA, PRKCB, PRSS23, PTN, PTP4A2, PTPRN2, PUS7, PYGL, RAB11A, RAB17, RAB31, RAB34, RAB3IP, RACK1, RALGAPA2, RAP1A, RBFOX2, RBMS1, RBPMS, RCAN2, RCC1, RCC2, RCL1, REPS2, RGL2, RGS10, RND3, RPL14, RPL22L1, RPL29, RPL31, RPLP0, RPS16, RPS19, RPS7, RTN4, RUVBL1, SACK1H, SAMD5, SBK1, SBSPON, SCHIP1, SCRN1, SDC2, SDK1, SEC16A, SEC23A, SEL1L, SERP1, SERPINB1, SGCB, SGCE, SH3BGRL2, SH3RF1, SIM2, SLC14A1, SLC25A6, SLC2A5, SLC35A3, SLC35F5, SLC43A1, SLC45A2, SLMAP, SMAD3, SMARCC1, SMARCD3, SMTN, SNAI2, SND1, SNRPD2, SOX4, SPARCL1, SPART, SPON1, SRM, SRP72, SRPX, SSR2, ST14, ST3GAL5, ST6GALNAC2, STAT3, STIL, STK36, SVIL, SYNGR1, SYNJ2BP, SYNPO2, TACC1, TAF1D, TAGLN, TARP, TBL1X, TCF7L1, TEAD3, TET3, TGFB1I1, TGFB2, TGFB3, TGFBR3, THBS4, THOC2, TIMP3, TLE2, TMED3, TMEM268, TMEM47, TMT1A, TOM1L1, TOR1AIP1, TOX3, TP63, TPM1, TPM2, TRAM2, TRAP1, TRIM27, TRIM29, TRIP6, TRPS1, TSPAN1, TSPAN13, TUBA4A, TUT7, UAP1, UBE2E3, UCK2, UGDH, UTRN, VCL, VPS37A, WFDC2, WWTR1, XPO6, YAP1, ZBTB4, ZDHHC9, ZMPSTE24, ZMYND8, ZNF217, ZNF350, ZNF516, ZNF532, ZNF655, ZNRF2

Column: 1755-8794-2-48-S6.doc-0-Gene_Symbol
Caption: Additional file **6**  Additional file 6List of the top 500 differentially expressed genes in the transition from localized to metastatic prostate cancer – nMPC-MPC transition. The data provided represent the list of the top 500 differentially expressed genes in the transition from localized to metastatic prostate cancer  Click here for file
Genes (486): ABCC4, ABCC5, ACOT12, ACP3, ACSM3, ACTA2, ACTG2, ACYP2, ADIRF, ADPRM, AFAP1, AFDN, AGL, AK1, AKAP11, AKT3, ALDH18A1, ALDH1A3, ALDH3A2, ALDOA, AMD1, ANGPT1, ANKRD17, APPBP2, AR, ARHGEF10, ARL6IP5, ARMC1, ARMCX3, ASAH1, ASTN2, ATF3, ATXN10, AUH, AURKA, AVEN, BAG1, BLTP1, BMI1, BMPR1A, BOLA2, BRD2, BTF3, BTG2, BUB1, CACNB2, CALD1, CAPZA2, CCDC186, CCDC47, CCL2, CCN1, CCN2, CCNA2, CCNC, CD36, CD46, CD69, CDC42BPA, CDC42EP3, CDC6, CDK16, CDKN3, CELF1, CENPC, CETP, CGRRF1, CIRBP, CNN1, CNTN1, CNTN3, CNTNAP2, COCH, COL15A1, COL4A6, COX7A1, CRABP1, CREB3L1, CREM, CSMD1, CSNK1G2, CSRP1, CTSO, CX3CL1, CXADR, DACH1, DDHD2, DDIT4, DDR2, DDX39A, DDX3Y, DHRS3, DHX34, DIO2, DIS3, DIXDC1, DLGAP5, DMXL1, DNAJC3, DPF3, DPP4, DST, DSTN, DUSP1, DUSP5, DYNC1I2, ECM2, EDRF1, EFNB1, EGR1, EGR2, EGR3, EIF3A, EIF4G1, EIF5, ELF1, ELL2, ELOVL7, ENC1, ENTREP1, EPS15, ERCC5, ERGIC2, ESR1, EXTL2, EYA1, EZH2, FAAH, FAM114A1, FAM177A1, FBLN1, FHL1, FILIP1L, FLNA, FLNC, FMOD, FNDC3A, FOSB, FOXF1, FOXK2, FOXM1, FRY, FSCN1, FUCA1, FYN, FZD7, GADD45B, GAPDH, GDI2, GHR, GLOD4, GLUD1, GOLGB1, GOLM1, GOLPH3, GPD1L, GRAMD1B, GRB2, GSN, GSTM1, GULP1, HLA-DPB1, HLA-DQA1, HLA-DQB1, HLA-DRA, HLA-DRB1, HOXA4, HOXC6, HSF1, HSP90AA1, ID1, ID2, IDE, IDH3A, IER2, IFNGR1, IL1R1, ILK, IQGAP1, IQGAP2, ISL1, ISLR, ITM2B, ITPR2, JUN, JUNB, JUND, KCNAB1, KCNAB2, KCNMB1, KCTD3, KCTD5, KDELR3, KIF13B, KIFC1, KLF4, KLF6, KLF9, KMT5B, KRT15, KRT5, KYAT3, LAPTM4A, LDLRAD4, LEPR, LGALS3, LHX2, LMAN1, LMNB2, LMOD1, LPAR6, LPCAT1, LRPAP1, LTBP4, LUM, LYN, MAN2B2, MAP1LC3A, MAP3K9, MAP7, MAP9, MAST1, MATN2, MCL1, MED21, MEIS1, MEIS2, METAP1, METAP2, MFAP4, MFGE8, MGP, MIA3, MICAL3, MITF, MKI67, MLXIPL, MMP7, MON1B, MOXD1, MPDZ, MPZL2, MSMB, MTA1, MTMR6, MXRA5, MYBL2, MYH11, MYL9, MYLK, NBL1, NBPF15, NCKIPSD, NDUFS4, NECTIN3, NEDD4L, NEK1, NEO1, NET1, NF2, NR4A1, NR4A2, NR4A3, NSUN7, NT5C2, NT5DC1, NUP210, OAT, OGN, OIT3, OSR2, PAGE4, PALLD, PAM, PAMR1, PARM1, PARVB, PBXIP1, PCLAF, PCM1, PCMTD1, PCP4, PDE4D, PDE8B, PDIA3, PDK3, PDLIM3, PEG10, PELO, PGK1, PGM3, PIGB, PIGK, PIGN, PIM1, PINK1, PJA2, PKIG, PKN2, PLA2G2A, PLA2G5, PLAGL1, PLK1, PLN, PLP1, PLPP3, PLXND1, PPP1CB, PPP1R12A, PPP1R12B, PPP1R2, PRC1, PRDM2, PRKACB, PRKAR1A, PRUNE2, PSAP, PSMD5, PTGER2, PTGS2, PTN, PTPN13, PTPRK, PTPRN2, PTTG1, PUM2, PYROXD1, RAB27B, RAB4A, RAB6B, RALGAPA1, RANBP2, RAP1A, RARRES1, RASA1, RBM26, RBP5, RBPMS, REV1, RFC5, RLN1, RLN2, RND3, RNF103, RNF13, RNF141, RNFT2, RPA3, RPL10, RPL31, RPL35A, RPL5, RPL7A, RPLP1, RPS23, RUFY3, RYBP, SAC3D1, SATB1, SCCPDH, SCRIB, SEC14L1, SEC62, SELE, SEMA3C, SERPINB5, SF1, SFRP1, SGMS1, SH3BGR, SH3GL1, SH3YL1, SLAIN2, SLC12A2, SLC15A2, SLC20A2, SLC2A10, SLC2A3, SLC30A7, SLC30A9, SLC35A1, SLC35A3, SLC35F5, SLC39A6, SLC4A4, SMAD2, SMAD4, SMARCA2, SMTN, SMYD2, SNAI1, SNAP23, SOAT1, SOD3, SON, SORBS2, SORL1, SPARCL1, SPART, SPCS3, SPOCK3, SPOP, SRF, SRI, SRRM1, SRSF5, SRSF7, SRSF8, SSB, SSPN, SSR3, ST13, STC2, STIP1, STX17, STXBP3, SYNPO2, TAGLN, TARBP1, TCEAL1, TCF12, TCF21, TCF3, TCTN3, TERF2IP, TFPI, TFRC, THBS2, THBS4, TIA1, TICAM2, TIE1, TIPARP, TLK1, TM9SF2, TM9SF3, TMED10, TMEM168, TMEM245, TMEM263, TMEM47, TMEM50A, TMEM50B, TMF1, TNFAIP3, TNFSF10, TNKS2, TOP2A, TP63, TPM1, TPM2, TPSAB1, TPX2, TRIO, TSPYL1, TUBG1, TUBG2, UAP1, UBE2C, UBE2G2, UBE2J1, UBE2S, UBR3, UFL1, UFM1, UTRN, VAMP3, VCL, VDR, VMP1, VSTM4, VWA5A, WSB2, ZBTB10, ZBTB20, ZCCHC24, ZFP36, ZFX, ZHX2, ZMYND11, ZMYND8, ZNF185, ZNF451, ZNF468, ZNF536, ZRANB2
